Paper: PMC7605509
Gene lists read by software from the paper's tables and supplementary files (Rummagene). Names were converted to human gene symbols, whatever the organism studied; row order is not kept.

Column: v1.xml-Table_1-Unnamed_0
Genes (6): HLA-A HLA-B HLA-C HLA-DQA1 HLA-DQB1 HLA-DRB1
